Source: Rummagene, which extracts columns of genes from supplementary tables. Genes are given as human symbols even where the study used another organism, and not in the table's order.

Genes (5): CASQ2, SLC4A3, SESN2, TRIM39, ACTA1
Column: 41598_2017_Article_12136.nxml--Symbol
Caption: threshold, the top 5% (top 20) of the nodes were defined as hubs (Table **3**)  Top 20 nodes with the highest degree in differential lncRNA-mRNA co-expression networkADT2SESN2ACTA1CASQ2TRIM39SLC4A3

Paper: PMC5603547
